Paper: PMC4153710
Source: Rummagene, which extracts columns of genes from supplementary tables. Genes are given as human symbols even where the study used another organism, and not in the table's order.

Column: v1.xml-Table_1-Antibody
Genes (8): CD68 CD14 CD8A CD4 CASP3 CD69 CXCR4 CD163
